Paper: PMC4297542
Gene lists read by software from the paper's tables and supplementary files (Rummagene). Names were converted to human gene symbols, whatever the organism studied; row order is not kept.

Column: v1.xml-Table_1-Unnamed_1
Genes (15): CXCL8 IL11 CSF3 CSF2 CCL5 GAL CCN1 CCL2 EDIL3 PTHLH INHBA PDGFA CRLF1 PDGFB BMP6
